Gene lists read by software from the paper's tables and supplementary files (Rummagene). Names were converted to human gene symbols, whatever the organism studied; row order is not kept.

Genes (8): RPS5, RPS21, RPS17, RPS15, RPS20, RPS13, RPS18, RPS16
Column: 41467_2025_57406_MOESM1_ESM.pdf-0-S4

Paper: PMC11894222
